Gene lists read by software from the paper's tables and supplementary files (Rummagene). Names were converted to human gene symbols, whatever the organism studied; row order is not kept.

Genes (8): RPS26 FAU RPS28 RPS29 RPS25 RPS23 RPS24 RPS27
Column: mmc1.docx-1-Unnamed_0

Genes (7): RPS15 RPS18 RPS16 RPS17 RPS19 RPS21 RPS20
Column: mmc1.docx-2-S22

Paper: PMC12662105
